Paper: PMC10663819 (part 3 of 4)
Source: Rummagene, which extracts columns of genes from supplementary tables. Genes are given as human symbols even where the study used another organism, and not in the table's order.

Column: mmc10.xlsx-Feuil1-gene
Genes (1283): A2M ABHD14A ABL2 ACAA1 ACAA2 ACADM ACAT1 ACKR1 ACMSD ACOT13 ACOT7 ACP5 ACSM2A ACSM2B ACTA2 ACY1 ACY3 ADA2 ADAM15 ADAMTS1 ADAMTS4 ADAMTS6 ADGRF5 ADGRL4 ADH5 ADI1 ADIRF ADM AFM AFP AGMAT AGT AGXT AGXT2 AHCY AHR AIF1 AIF1L AIFM1 AK4 AKAP12 AKNA AKR1A1 AKR1B1 AKR1C1 AKR1C3 AKR7A2 AKR7A3 ALB ALDH1A1 ALDH1L1 ALDH2 ALDH4A1 ALDH6A1 ALDH7A1 ALDH9A1 ALDOB ALOX5 ALOX5AP AMN ANAPC13 ANGPT2 ANGPTL3 ANGPTL4 ANK2 ANKRD28 ANO6 ANP32B ANPEP ANXA1 ANXA2 ANXA4 ANXA6 AOC1 AP1M2 AP1S2 APLNR APOC1 APOC3 APOE APOL3 APOLD1 APOM APP AQP1 AREG ARF1 ARG2 ARGLU1 ARHGAP18 ARHGAP29 ARHGDIB ARID5B ARL15 ARL2 ARL4C ARPC1B ARRDC2 ASAH1 ASPDH ASS1 ATF3 ATF4 ATOX1 ATP1A1 ATP1B1 ATP1B3 ATP5F1A ATP5MC1 ATP5PB ATP6V0A4 ATP6V0D2 ATP6V1A ATP6V1B1 ATP6V1B2 ATP6V1C2 ATP6V1G3 AZGP1 BAG3 BASP1 BBOX1 BCAM BCL2A1 BDH2 BEX4 BEX5 BGN BHMT BHMT2 BIN2 BIRC3 BIRC5 BKGD BMPR2 BNIP3 BPHL BPI BST2 BTG2 BTNL9 C11orf96 C12orf75 C1QA C1QB C1QC C1QL1 C1QTNF3 C1R C1S C1orf162 C2CD4B C3 C5AR1 CA12 CA2 CA9 CACYBP CALB2 CALCRL CALD1 CALHM6 CAMK2N1 CAMTA1 CAPG CAPN3 CAPS CAT CAV1 CAVIN1 CAVIN2 CAVIN3 CCDC198 CCDC85B CCL2 CCL20 CCL3 CCL3L3 CCL4 CCL4L2 CCL5 CCN1 CCN2 CCND1 CCNG1 CCNL1 CCR7 CCRL2 CD14 CD163 CD1C CD1E CD2 CD24 CD247 CD27 CD34 CD36 CD37 CD3D CD3E CD3G CD44 CD48 CD52 CD53 CD59 CD68 CD69 CD7 CD70 CD79A CD82 CD83 CD9 CD93 CD99 CDA CDC37 CDH13 CDH16 CDH5 CDHR5 CDK1 CDK2AP2 CDKN1C CDKN3 CEACAM1 CEBPB CENPF CERS2 CETN2 CFAP20 CFD CFDP1 CFH CFI CHCHD10 CHMP1B CISD1 CISD3 CITED2 CITED4 CKB CKLF CKS1B CKS2 CLCF1 CLCNKA CLCNKB CLDN1 CLDN10 CLDN3 CLDN4 CLDN5 CLDN7 CLDN8 CLEC10A CLEC14A CLIC3 CLIC4 CLK1 CLNK CLTRN CLU CMBL CMTM6 CMTM8 CNDP2 CNN3 COA3 COBLL1 COL15A1 COL18A1 COL1A1 COL1A2 COL3A1 COL4A1 COL4A2 COL6A1 COL6A2 COL8A1 COMMD8 CORO1A COTL1 COX14 COX4I2 COXFA4L2 COXFA4L3 CP CPA3 CPE CPM CPVL CREB5 CREM CRHBP CRIP1 CRIP2 CRISPLD2 CRYL1 CRYZ CSF1 CSF1R CSF2RA CSPG4 CSRP1 CSRP2 CST7 CSTA CTHRC1 CTNNB1 CTSB CTSC CTSH CTSS CTSW CTSZ CTXN3 CUBN CX3CL1 CXCL1 CXCL12 CXCL14 CXCL16 CXCL2 CXCL3 CXCL8 CXCR4 CYB5A CYGB CYP17A1 CYP1B1 CYP3A5 CYP4A11 CYRIB CYSTM1 CYTIP CYYR1 DAB2 DAO DBI DCXR DDAH1 DDC DDIT3 DDIT4 DDT DDX10 DECR1 DEDD2 DEFB1 DEGS1 DEK DEPP1 DERL3 DHRS3 DHRS4 DHRS4L2 DIO1 DIPK2B DKK3 DLD DLL4 DMKN DMRT2 DNAJB11 DNAJB12 DNAJB4 DNAJC12 DNASE1L3 DNPH1 DOCK9 DOK2 DPEP1 DPYS DSG2 DSTN DUSP10 DUSP2 DUSP23 DUSP4 DUSP5 DUSP6 DUT EAF2 ECHDC1 ECHDC3 ECHS1 ECI2 EDN1 EDNRB EFEMP1 EFHD1 EFNA1 EFNB1 EFNB2 EGFL7 EGLN3 EHD3 EHD4 EHHADH EIF6 ELF1 ELF3 EMCN EMP1 EMP2 EMP3 ENG ENPP2 EPAS1 EPCAM EPCIP EPHX2 EPS8 EREG ERLN ERRFI1 ESAM ESM1 ETFA ETFB ETFRF1 ETS1 ETS2 EVA1B F2RL3 F8 FABP1 FABP3 FABP4 FABP5 FABP6 FABP7 FAH FAHD1 FAM107A FAM151A FAM167B FAM24B FBLN2 FBLN5 FBP1 FBXO32 FCER1A FCER1G FCGR2A FCGR2B FCGR3A FCN3 FDX1 FGB FGFBP2 FGG FGL2 FHL2 FILIP1 FILIP1L FKBP10 FKBP11 FKBP1A FLT1 FMO1 FN1 FNIP1 FOLR1 FOLR2 FOSL1 FOXC1 FRZB FSCN1 FSTL1 FSTL3 FTCD FUOM FXYD2 FXYD5 FXYD6 FYB1 FYN FZD4 G0S2 GADD45A GAL3ST1 GALC GALM GAMT GAS6 GASK1B GATA2 GATM GCHFR GCSH GDF15 GDPD3 GEM GGACT GGH GHITM GIMAP1 GIMAP4 GIMAP7 GIPC2 GJA1 GJA4 GJA5 GK GLIPR1 GLRX GLS GLUL GLYAT GLYATL1 GMFG GMNN GNA15 GNAI2 GNAS GNG11 GNG2 GNLY GPD1 GPNMB GPR15LG GPR183 GPR34 GPR65 GPT GPX3 GPX8 GRB10 GRB14 GRHPR GRN GSN GSTA1 GSTA2 GTF2H5 GUCY1A1 GZMA GZMB GZMH GZMM H1-2 H2AZ2 H4C3 HAAO HADH HAGH HAO2 HBEGF HCFC1R1 HCLS1 HCST HDC HDHD3 HECW2 HEG1 HEPACAM2 HES1 HEXIM1 HEY1 HGD HIBADH HIBCH HIGD1B HILPDA HINT2 HMGA1 HMGB2 HMGCL HMGN2 HMOX1 HNMT HOPX HPD HPGD HPGDS HRH1 HSD11B2 HSD17B10 HSD17B11 HSD17B14 HSD17B7 HSPA1B HSPA5 HSPA6 HSPB8 HSPG2 HSPH1 HTRA1 HYAL2 ICAM1 ICAM2 ID1 ID3 ID4 IDH1 IDNK IDO1 IER3 IER3IP1 IER5 IFI27 IFI30 IFI6 IFITM1 IFITM2 IGF2 IGFBP2 IGFBP4 IGFBP5 IGFBP6 IGFBP7 IGSF6 IL10 IL13RA2 IL18 IL1B IL1R2 IL2RG IL32 IL33R IL3RA IL6ST IL7R ILF2 INHBA INHBB INSIG1 INSR INTS6 IRX3 ISCU ISG15 ISG20 ISOC2 ISYNA1 ITGA1 ITGA6 ITGA8 ITGB1 ITGB2 ITGB8 ITM2A ITM2C ITPRIP IVNS1ABP JAG1 JAM2 JAML JCHAIN JPT1 JUND KCNE4 KCNJ15 KCNJ8 KCNN3 KCTD12 KDM6B KDR KGD4 KHK KIAA0040 KIT KLF10 KLF2 KLF5 KLF9 KLK6 KLRB1 KLRD1 KLRF1 KNG1 KRT18 KRT19 KRT7 KRT8 KRTCAP2 LACTB2 LAIR1 LAMA4 LAMC2 LAPTM5 LAT LDB2 LDHB LDHD LDLR LGALS2 LGALS3BP LHFPL6 LIF LIFR LILRB4 LIMCH1 LIMS2 LIPA LITAF LMAN2 LMCD1 LMO2 LPAR6 LRRC32 LSM3 LSP1 LST1 LTB LTBP4 LTC4S LY6E LY86 LY9 LY96 LYAR LYPLAL1 LYZ MACROD1 MAFB MAFF MAGED2 MAL MANF MAOA MAP1B MAP2K3 MAP3K8 MARCKS MARCKSL1 MCAM MCCD1 MCRIP2 MDH1 MEF2C MEIS2 METTL15 METTL21A METTL9 MFGE8 MFSD1 MGP MGST1 MGST2 MIDEAS MIF MIOX MKI67 MLF1 MME MMP7 MMRN2 MORN2 MPC1 MPC2 MPST MPZL2 MRPL18 MRPL33 MRPL34 MRPL41 MRPL52 MRPL55 MRPL57 MRPS35 MRPS6 MS4A2 MS4A4A MS4A6A MS4A7 MSI2 MSN MSR1 MSRA MSRB1 MSX1 MT1E MT1F MT1G MT1H MT1X MTCH2 MTHFS MTIF3 MTUS1 MUC1 MXD1 MYADM MYC MYCT1 MYH11 MYH9 MYL9 MYLK MYO1B MYO1C MZB1 MZT2A MZT2B NAPSA NAT8 NCOA7 NCOR2 NDUFA13 NDUFA3 NDUFA5 NDUFAF3 NDUFB1 NDUFB3 NDUFB5 NDUFC1 NDUFS7 NDUFS8 NDUFV1 NDUFV2 NDUFV3 NEDD4L NEDD9 NENF NEXN NFIB NFKB1 NFKBIZ NHERF1 NHERF2 NINJ1 NIT2 NKG7 NMB NNMT NOL3 NOSTRIN NOTCH3 NOTCH4 NOX4 NPC2 NPDC1 NPL NQO2 NR0B2 NR1H4 NR2F2 NR4A2 NR4A3 NRP1 NTN4 NTS NUCB2 NUPR2 NUSAP1 OAF OAT OAZ2 OCIAD2 ODC1 OGDHL OLFML2A OLR1 OSM OXCT1 P4HB PAH PALLD PALMD PAPPA2 PAWR PAX8 PBLD PBX1 PCBD1 PCDH17 PCK1 PCK2 PCLAF PCNA PCOLCE PCP4 PCSK1N PDCD6 PDE1A PDE4B PDGFD PDGFRB PDIA3 PDK4 PDLIM1 PDZK1 PDZK1IP1 PECAM1 PELO PEPD PFDN2 PFKP PFN2 PGF PHACTR1 PHACTR2 PHB1 PHLDA1 PHLDA3 PHYH PIGR PIK3C2A PIK3R3 PILRA PIM1 PIM2 PINK1 PIPOX PKIB PKM PLAC8 PLAC9 PLAT PLAUR PLCG2 PLCL1 PLEK PLG PLK2 PLN PLOD2 PLPP1 PLPP3 PLTP PLVAP PLXDC1 PLXND1 PNCK PODXL PPA2 PPCS PPFIBP1 PPIC PPIF PPP1R14A PPP1R16A PPP1R1A PPP2R5C PPT1 PRAP1 PRCP PRDX2 PRDX3 PRDX6 PRF1 PRNP PROCR PRODH2 PRR13 PRRC2C PRSS23 PRX PSAT1 PTER PTGDS PTGER3 PTGR1 PTH1R PTP4A3 PTPN7 PTPRB PTPRC PTTG1 PTTG1IP PXMP2 PYCARD PYHIN1 QDPR QPRT RAB11FIP3 RAB13 RAB31 RABGGTB RAC2 RAMP2 RAMP3 RANBP1 RAPGEF4 RARRES2 RASD1 RBBP8 RBMS1 RBP4 RBP5 RBP7 RDX REG1A REL RENBP RETREG1 REXO2 RGCC RGS1 RGS10 RGS12 RGS13 RGS16 RGS2 RGS5 RHBDD2 RHCG RHEB RHEX RHOBTB3 RHOC RHOH RIDA RIPK2 RNASE1 RNASE6 RNASET2 RND1 RND3 RNF130 RNF212B ROBO4 RPA3 RPL22L1 RPS4Y1 RRAD RRAS2 RRM2 RUNX3 S100A1 S100A13 S100A16 S100A2 S100A4 S100A9 S100B S1PR1 S1PR3 SAA1 SAA2 SAMSN1 SAT2 SCIN SCNN1A SCOC SCP2 SCRN2 SDC2 SDC4 SDCBP SDF2L1 SDHB SDHC SDHD SDS SEC14L1 SELE SELENOK SELENOM SELENOP SEMA3F SEMA3G SERP1 SERPINA1 SERPINA5 SERPINB9 SERPINE1 SERPINE2 SERPINF1 SERPING1 SERPINH1 SERPINI1 SF3B5 SFRP2 SFT2D1 SGK1 SH2D2A SH3BGRL SH3BP5 SH3YL1 SHC1 SHMT1 SIGIRR SLC11A1 SLC12A1 SLC13A1 SLC13A3 SLC14A1 SLC16A4 SLC16A9 SLC17A3 SLC18A2 SLC1A3 SLC22A12 SLC22A6 SLC22A8 SLC25A39 SLC26A2 SLC26A7 SLC27A2 SLC2A3 SLC34A1 SLC39A4 SLC39A5 SLC3A1 SLC44A1 SLC4A1 SLC5A12 SLC5A2 SLC6A13 SLC7A7 SLC7A8 SLC7A9 SLCO2A1 SLCO2B1 SLIRP SLIT3 SLPI SMC4 SMIM24 SMIM3 SMIM30 SMS SMYD3 SOCS1 SOD3 SORD SOST SOX17 SOX18 SOX4 SOX9 SPARC SPARCL1 SPI1 SPIB SPINK13 SPINT1 SPOCK2 SPON2 SPP1 SPRY1 SPRY2 SPTBN1 SQSTM1 SRGN SRP9 SSR3 ST6GAL1 STAT3 STAU1 STC1 STK17B STK4 STMN1 STOM STRADB SUCLG1 SUCLG2 SULF1 SWAP70 SYAP1 SYNE1 SYNE2 SYTL3 TACC1 TACSTD2 TAGLN TAGLN2 TBX3 TCEAL2 TCEAL9 TCF4 TCIM TDP2 TEK TFCP2L1 TFF3 TFPI2 TGFB1I1 TGFBI TGFBR2 TGIF1 TGM2 THAP2 THBD THSD7A THY1 TIMM13 TIMP1 TIMP2 TIMP3 TINAG TINAGL1 TIPARP TJP2 TK1 TM4SF1 TM4SF18 TMED9 TMEM101 TMEM174 TMEM176A TMEM176B TMEM204 TMEM213 TMEM256 TMEM45A TMEM47 TMEM52B TMEM88 TMEM9 TMEM91 TMTC1 TNFAIP3 TNFRSF11B TNFRSF12A TNFRSF4 TNFSF10 TNFSF13B TNNT2 TOP2A TP53I11 TPM1 TPM2 TPM4 TPMT TPPP3 TPSAB1 TPSB2 TRA2B TRAF1 TRAPPC6A TREM2 TRIM54 TSC22D1 TSPAN1 TSPAN13 TSPAN4 TSPAN7 TST TSTD1 TTC36 TUBA1A TUBA1C TUBB TXNDC17 TXNIP TXNRD1 TYMP TYMS TYROBP UACA UBE2C UBE2S UBE2T UCP2 UFC1 UGCG UGDH UGT2B7 UMOD UPP2 UQCR10 UQCRFS1 VAMP5 VASN VCAM1 VMP1 VSIG4 VSIR VWA1 VWA5A VWF WDR18 WFDC2 WWTR1 XBP1 YPEL5 YWHAH YWHAQ ZEB1 ZFAND2A ZFP36L1 ZNF165 ZNF281 ZNF331 ZNHIT1 ZWINT

Column: mmc6.xlsx-Feuil1-Unnamed_0; mmc6.xlsx-Feuil1-gene
Caption: the ccRCC2 cancer cells as compared to PT from juxtatumors (Figure 3A, Step 3; **Table S5**)  Table S5. Differential expression analysis of communication molecules between ccRCC2 and proximal tubules from juxtatumors, related to Figure 3 and STAR Methods
Genes (179): ABCA1 ADAM17 ADAM9 ADGRE5 ADM AGT ALKAL2 ANG ANGPTL3 ANPEP ANXA1 ANXA2 APLN APOE APP AR AVP BCAM BGN BSG BST2 C3 CADM1 CALR CCL2 CCL20 CCL28 CCL4 CCL5 CCN1 CD24 CD40 CD47 CD55 CD59 CD63 CD70 CD74 CD9 CD99 CDH1 CLEC2B COL18A1 COL27A1 COL4A1 COL4A2 COL6A1 COL8A1 CX3CL1 CXADR CXCL14 CXCL16 CXCL2 CXCR4 DDR1 DEFB1 DSC2 DSG2 EDIL3 EDN1 EDN2 EFNA1 EGFR ENO1 EPO ERBB4 F11R FAM3C FAS FGFR2 FGFR4 FSTL1 FZD1 FZD4 GAS6 GDF15 GLG1 GPI GRN HAVCR1 HAVCR2 HHLA2 HLA-A HLA-B HLA-C HLA-DPA1 HLA-DPB1 HLA-DQA1 HLA-DQB1 HLA-DRA HLA-DRB1 HLA-E HLA-F HLA-G ICAM1 IFNAR1 IFNAR2 IFNGR1 IFNGR2 IGF1R IL10RB IL13RA1 IL18 IL1R1 IL32 IL6ST ITGA3 ITGAV ITGB1 ITGB2 JAG1 KMT2E LAMA5 LGALS1 LGALS3 LGALS9 LIFR LRP1 LRP2 LSR LTBR MDK MET MIF MUC1 NECTIN2 NLGN1 NMB NOTCH2 NPR3 NRP1 OSMR OXT PDGFA PGF PLG PLSCR1 PLXNA3 PLXNB2 PRLR PROS1 PSAP PTH1R PTN PTPRK PTPRM RARRES2 RPS19 SCARB1 SDC2 SDC4 SEMA4B SEMA4D SEMA6A SERPINE1 SERPING1 SERTAD1 SIGIRR SIRPA SPON2 SPP1 SPX STX3 TFPI TGFA TGFB1 TGM2 TIMP1 TIMP3 TNFRSF10B TNFRSF12A TNFRSF14 TNFRSF1A TNFSF10 TNFSF9 VCAM1 VCAN VEGFA VEGFB

Column: mmc4.xlsx-Feuil1-Ligand_1
Caption: included in ICELLNET,11,22 we integrated 412 interactions, making a total of 1,164 ligand-receptor interactions (**Table S3**)  Table S3. Update of the ICELLNET ligand/receptor database, related to STAR Methods
Genes (475): ADAM17 ADAM28 ADAM9 ADCYAP1 ADGRE5 ADM AGT ALKAL1 ALKAL2 AMH ANG ANGPT1 ANGPT2 ANGPT4 ANGPTL3 ANPEP ANXA1 ANXA2 APELA APLN APOB APOE APP AREG ARTN AVP BGN BMP10 BMP15 BMP2 BMP4 BMP5 BMP6 BMP7 BMP8A BMP8B BSG BST2 BTC BTLA C1QA C3 C4A C4BPA CADM1 CALCA CALR CCL1 CCL11 CCL13 CCL14 CCL15 CCL16 CCL17 CCL18 CCL19 CCL2 CCL20 CCL21 CCL22 CCL23 CCL24 CCL25 CCL26 CCL27 CCL28 CCL3 CCL3L1 CCL4 CCL4L1 CCL5 CCL7 CCL8 CCN1 CD14 CD160 CD200 CD209 CD24 CD274 CD40LG CD44 CD47 CD48 CD52 CD58 CD59 CD6 CD70 CD72 CD80 CD84 CD86 CD99 CDH1 CEACAM1 CLCF1 CLEC1B CLEC2A CLEC2B CLEC2D CLEC4G CNTF COL10A1 COL11A1 COL11A2 COL12A1 COL13A1 COL14A1 COL15A1 COL16A1 COL17A1 COL18A1 COL19A1 COL1A1 COL1A2 COL20A1 COL21A1 COL22A1 COL24A1 COL26A1 COL27A1 COL28A1 COL2A1 COL3A1 COL4A1 COL4A2 COL4A3 COL4A4 COL4A5 COL4A6 COL5A1 COL5A2 COL5A3 COL6A1 COL6A2 COL6A3 COL6A5 COL6A6 COL7A1 COL8A1 COL8A2 COL9A1 COL9A2 COL9A3 CSF1 CSF2 CSF3 CTF1 CX3CL1 CXCL1 CXCL10 CXCL11 CXCL12 CXCL13 CXCL14 CXCL16 CXCL2 CXCL3 CXCL5 CXCL6 CXCL8 CXCL9 DCN DEFB1 DKK1 DLK1 DLL1 DLL3 DLL4 DSC1 DSC2 DSC3 EDA EDIL3 EDN1 EDN2 EDN3 EFEMP1 EFNA1 EFNA2 EFNA3 EFNA4 EFNA5 EFNB1 EFNB2 EFNB3 EGF EPGN EPO EREG F11R F13A1 FAM3C FASLG FGF1 FGF10 FGF16 FGF17 FGF18 FGF19 FGF2 FGF20 FGF21 FGF22 FGF23 FGF3 FGF4 FGF5 FGF6 FGF7 FGF8 FGF9 FGL1 FLT3LG FN1 FSTL1 GAL GAS6 GAST GDF1 GDF10 GDF11 GDF15 GDF2 GDF3 GDF5 GDF6 GDF7 GDF9 GDNF GH1 GH2 GLG1 GPI GRN GRP GUCA2A GZMB HAVCR1 HBEGF HGF HHLA2 HLA-A HLA-B HLA-C HLA-DPA1 HLA-DPB1 HLA-DQA1 HLA-DQA2 HLA-DQB1 HLA-DQB2 HLA-DQB3 HLA-DRA HLA-DRB1 HLA-DRB3 HLA-DRB4 HLA-DRB5 HLA-E HLA-F HLA-G HMGB1 HP HSPG2 ICAM1 ICAM2 ICAM3 ICOSLG IFNA1 IFNA10 IFNA14 IFNA16 IFNA17 IFNA2 IFNA21 IFNA4 IFNA5 IFNA6 IFNA7 IFNA8 IFNB1 IFNE IFNG IFNK IFNL1 IFNL2 IFNL3 IFNW1 IGF1 IGF2 IHH IL10 IL11 IL12A IL13 IL15 IL16 IL17A IL17B IL17C IL17F IL18 IL19 IL1A IL1B IL1RN IL2 IL20 IL21 IL22 IL23A IL24 IL25 IL26 IL27 IL3 IL31 IL32 IL33 IL34 IL36A IL36B IL36G IL36RN IL37 IL38 IL4 IL5 IL6 IL7 IL9 INHBA INHBB INS JAG1 JAG2 JAML KISS1 KITLG KMT2E L1CAM LAMA5 LCN1 LEP LGALS1 LGALS3 LGALS9 LIF LTA LTB LY9 MADCAM1 MCAM MDK MELTF MICA MICB MIF MMP2 MRC1 MST1 MSTN NCAM1 NCR3LG1 NECTIN1 NECTIN2 NECTIN3 NGF NID1 NLGN1 NMB NODAL NRG1 NRG2 NRG3 NRG4 NRTN OSM OSTN OXT PDCD1LG2 PDGFA PDGFB PDGFC PDGFD PECAM1 PF4 PF4V1 PGF PLAU PLG PLTP PPBP PRL PROS1 PSAP PSPN PTH PTHLH PTN PTPRC PTPRK PTPRM PVR RARRES2 RPS19 RSPO3 RSPO4 S100A8 S100A9 SAA1 SCD5 SEMA3A SEMA3C SEMA3F SEMA4A SEMA4B SEMA4C SEMA4D SEMA5A SEMA6A SEMA7A SERPINE1 SERPING1 SERTAD1 SFTPD SHH SIGLEC9 SLAMF1 SLAMF6 SLIT1 SLPI SOST SPINK1 SPON2 SPP1 SPX TFPI TGFA TGFB1 TGFB2 TGFB3 TGM2 THBS1 THPO TIMP1 TIMP2 TIMP3 TNF TNFSF10 TNFSF11 TNFSF12 TNFSF13 TNFSF13B TNFSF14 TNFSF15 TNFSF18 TNFSF4 TNFSF8 TNFSF9 TSLP TXLNA VCAM1 VCAN VEGFA VEGFB VEGFC VEGFD VTN VWF WNT2B WNT5A WNT5B XCL1 XCL2

Column: mmc4.xlsx-Feuil1-Ligand_2
Genes (8): CRLF1 CSF1 EBI3 GDF9 IL12A IL12B INHBB LTA

Column: mmc4.xlsx-Feuil1-Receptor_1
Genes (354): ABCA1 ACKR1 ACKR2 ACKR3 ACKR4 ACVR1 ACVR1B ACVR1C ACVRL1 ADCYAP1R1 ADGRG1 AGTR1 AGTR2 ALCAM ALK AMFR APLNR AR AVPR1A AVPR1B AVPR2 AXL BCAM BMPR1A BMPR1B BRS3 C3AR1 C5AR1 CADM1 CADM3 CALCR CALCRL CCKBR CCR1 CCR10 CCR2 CCR3 CCR4 CCR5 CCR6 CCR7 CCR8 CCR9 CCRL2 CD177 CD2 CD200R1 CD22 CD226 CD244 CD27 CD28 CD33 CD36 CD38 CD4 CD40 CD44 CD5 CD55 CD63 CD69 CD72 CD74 CD80 CD84 CD9 CD93 CD96 CMKLR1 CMKLR2 CNTFR COL13A1 CR1 CR2 CRTAM CSF1R CSF2RA CSF3R CSPG4 CTLA4 CX3CR1 CXADR CXCR1 CXCR2 CXCR3 CXCR4 CXCR5 CXCR6 DCBLD2 DDR1 DDR2 DIP2A DSG1 DSG2 DSG3 DSG4 EDA2R EDAR EDNRA EDNRB EGFR ENO1 EPHA1 EPHA2 EPHA3 EPHA4 EPHA5 EPHA7 EPHA8 EPHB1 EPHB2 EPHB3 EPHB4 EPHB6 EPOR ERBB2 ERBB3 ERBB4 FAS FCGR2B FCGR3B FGFR1 FGFR2 FGFR3 FGFR4 FLT1 FLT3 FLT4 FPR1 FPR2 FPR3 FZD1 FZD10 FZD2 FZD3 FZD4 FZD5 FZD6 FZD7 FZD8 FZD9 GALR2 GALR3 GFRA1 GFRA2 GFRA3 GFRA4 GFRAL GHR GPR37 GPR37L1 GRPR GUCY2C HAVCR1 HAVCR2 HRH4 ICAM3 ICOS IFNAR1 IFNGR1 IGF1R IGF2R IL10RA IL10RB IL11RA IL12RB1 IL12RB2 IL13RA1 IL13RA2 IL15RA IL17RA IL17RB IL18R1 IL1R1 IL1R2 IL1RAPL1 IL1RAPL2 IL20RA IL21R IL22RA1 IL22RA2 IL23R IL27RA IL2RA IL31RA IL33R IL36R IL3RA IL4R IL5RA IL6R IL7R IL9R INSR ITGA1 ITGA10 ITGA11 ITGA2 ITGA2B ITGA3 ITGA4 ITGA5 ITGA6 ITGA8 ITGA9 ITGAD ITGAE ITGAL ITGAM ITGAV ITGAX ITGB3 JAM2 KDR KIR2DL1 KIR2DL2 KIR2DL3 KIR2DL4 KIR3DL1 KIR3DL2 KIR3DL3 KISS1R KIT KLRB1 KLRD1 KLRF1 KLRF2 KLRG1 KLRK1 LAG3 LDLR LEPR LGALS1 LGR4 LGR5 LIFR LILRA4 LILRB1 LILRB2 LMBR1L LRP1 LRP2 LRP4 LSR LTBR LTK LY9 MCAM MERTK MET MPL MRGPRX2 MST1R MUC1 NCR2 NCR3 NCSTN NECTIN3 NMBR NOTCH1 NOTCH2 NOTCH3 NOTCH4 NPR3 NRP1 NRP2 NRXN1 OSMR OXTR PDCD1 PDGFRA PDGFRB PDPN PILRA PITPNM3 PLAUR PLG PLGRKT PLSCR1 PLSCR4 PLXNA4 PLXNB1 PLXNB2 PLXNB3 PLXNC1 PLXND1 PRLR PTCH1 PTCH2 PTH1R PTH2R PTPRC PTPRJ PTPRK PTPRM PTPRZ1 PVRIG RAMP2 RAMP3 ROBO1 ROBO2 ROBO4 SCARB1 SCD5 SCTR SDC1 SDC2 SDC4 SELE SELP SIGIRR SIGLEC10 SIRPA SIRPG SLAMF1 SLAMF6 SORCS3 SORT1 SPN STX1A STX3 STX4 TEK TGFBR1 TIGIT TLR2 TLR4 TMIGD2 TNFRSF10A TNFRSF10B TNFRSF10C TNFRSF10D TNFRSF11A TNFRSF11B TNFRSF12A TNFRSF13B TNFRSF13C TNFRSF14 TNFRSF17 TNFRSF18 TNFRSF1A TNFRSF1B TNFRSF21 TNFRSF25 TNFRSF4 TNFRSF6B TNFRSF8 TNFRSF9 TYRO3 VIPR1 VIPR2 VTCN1 XCR1

Column: mmc4.xlsx-Feuil1-Receptor_2
Genes (47): ACVR1 ACVR2A ACVR2B AMHR2 BMPR2 CRLF2 CSF2RB ERBB2 ERBB3 ERBB4 IFNAR2 IFNGR2 IFNLR1 IL10RB IL12RB1 IL12RB2 IL17RC IL17RE IL18RAP IL1RAP IL20RB IL2RB IL2RG IL4R IL6ST ITGB1 ITGB2 ITGB3 ITGB5 ITGB6 ITGB7 KDR KLRC1 LRP5 LRP6 MET OSMR PLXNA1 PLXNA2 PLXNA3 PLXNA4 RAMP1 RAMP2 RAMP3 RET SIGIRR TGFBR2

Column: mmc5.xlsx-Feuil1-Unnamed_0; mmc5.xlsx-Feuil1-gene
Caption: migration” modules, whereas ccRCC1 cells were highly enriched in ribosomal activity-related modules (Figure 2D; **Table S4**)  Table S4. Differential expression analysis between ccRCC1 and ccRCC2 cells in original scRNAseq data, related to Figure 2 and STAR Methods
Genes (1614): AAK1 ABCA1 ABCA5 ABCC3 ABCC4 ABHD2 ABI3BP ABLIM1 ACAP2 ACE2 ACO2 ACSM2A ACSM2B ACTN4 ADAM17 ADAM9 ADCY5 ADGRA3 ADGRG1 ADGRG6 ADM ADNP ADPGK AEBP1 AFDN AFF1 AFF4 AGPAT5 AGRN AGT AHI1 AHNAK AHNAK2 AIG1 AKAP12 AKAP13 AKAP8 AKAP9 ALG5 ALKAL2 ALPK2 ALPK3 AMN ANG ANGPTL4 ANK3 ANKHD1 ANKLE2 ANKRD10 ANKRD12 ANKRD33B ANKRD36 ANKRD37 ANKS3 ANO6 ANPEP ANXA1 ANXA2 AOC1 APLP2 APOL1 APOL2 APOL6 APP AQP1 AQP3 AR ARGLU1 ARHGAP26 ARHGEF10 ARHGEF12 ARHGEF28 ARHGEF35 ARID1A ARID1B ARID4B ARID5B ARL6IP1 ARL6IP5 ARLN ARMCX3 ARRDC3 ARRDC4 ARSD ASAH1 ASH1L ASPA ASPH ATAD1 ATF3 ATF6B ATF7IP ATG16L1 ATL3 ATM ATOX1 ATP11A ATP11B ATP11C ATP13A3 ATP1A1 ATP1B1 ATP2A2 ATP2B4 ATP5F1D ATP5F1E ATP5MC2 ATP5MC3 ATP5ME ATP5MG ATP5MJ ATP5MK ATP5PD ATP5PF ATP6AP1 ATP6AP2 ATP6V0A1 ATP6V0B ATP6V0C ATP6V0E1 ATP6V1F ATRAID ATRX ATXN1 AUP1 B2M B4GALT1 B4GALT5 BAG3 BAMBI BAZ1B BAZ2A BBOX1 BCAM BCAP29 BCAP31 BCCIP BCL2 BCL6 BDP1 BHLHE40 BHLHE41 BICC1 BIRC3 BIRC6 BLTP1 BNC2 BNIP3 BOD1L1 BPTF BRD2 BRD8 BRI3 BRWD1 BSCL2 BSG BST2 BTG2 BTG3 BTN3A1 BTN3A2 C1GALT1 C1GALT1C1 C1QTNF3 C1R C1RL C1S C2 C3 C5orf15 C6orf62 C6orf89 CA12 CA9 CALCOCO2 CALD1 CALM1 CALR CALU CANX CAPN12 CAST CAV1 CBFB CCDC127 CCDC144A CCDC30 CCDC47 CCL2 CCN1 CCNL1 CCNL2 CCPG1 CD109 CD151 CD164 CD40 CD46 CD47 CD59 CD63 CD70 CD74 CD81 CD82 CD9 CD99 CDC50A CDH1 CDH16 CDH2 CDH6 CDHR5 CDIPT CDK13 CDK19 CDKN1A CEBPD CEBPZ CELF1 CELSR1 CEMIP2 CEP126 CEP290 CEP295 CERS2 CERT1 CES2 CES3 CES4A CFB CFI CFLAR CGNL1 CHCHD10 CHCHD2 CHD2 CHD4 CHD9 CHPF CHPT1 CIMAP1B CIT CITED2 CLCC1 CLCN3 CLCN5 CLDN1 CLDN2 CLDN3 CLDN4 CLDN7 CLDND1 CLEC18A CLEC18B CLEC18C CLK1 CLK4 CLMN CLN5 CLPTM1 CLRN3 CLSTN1 CLSTN3 CLTC CLTRN CLU CMIP CMYA5 CNIH4 CNKSR3 CNOT4 CNPY2 COBLL1 COL18A1 COL23A1 COL27A1 COL4A1 COL4A2 COL6A1 COL8A1 COMMD6 COMT COX4I1 COX5B COX6B1 COX6C COX7A2 COX7C COX8A CP CPD CPEB2 CPLANE1 CPQ CPVL CREB5 CREBRF CREBZF CRIM1 CRIP2 CRYBG1 CSAD CSNK1A1 CSNK2A1 CST3 CTBS CTNNA1 CTNNB1 CTNND1 CTSA CTSB CTSC CTSD CTSF CTSL CTSO CTSZ CTTNBP2 CUBN CUL4B CUTA CX3CL1 CXCL16 CYB5A CYB5R3 CYBA CYLD CYP20A1 CYP2J2 CYP3A5 CYTH1 DAD1 DBI DCDC2 DDIT4 DDOST DDR1 DDRGK1 DDT DDX17 DDX3X DDX5 DEFB1 DEGS1 DEPP1 DERL1 DGCR2 DHRS3 DHRS7 DHX9 DIAPH1 DIAPH2 DLG5 DMXL1 DNAH11 DNAJB12 DNAJB14 DNAJB9 DNAJC1 DNAJC3 DNASE2 DNM2 DNPH1 DOC2A DPP4 DPP7 DPYSL2 DRAM1 DSC2 DSG2 DSP DST DSTN DUSP1 DYNC1H1 DYNC1LI2 DYNC2I1 EBP ECHS1 ECPAS EDF1 EDIL3 EDN1 EDN2 EEF1A1 EEF1B2 EEF1D EEF1G EEF2 EFHC1 EFNA1 EGFR EGR1 EIF1 EIF3A EIF5 EIF5B ELF3 ELOB EMC10 EMP3 ENO2 ENPEP ENPP3 ENPP4 EP300 EPB41L2 EPC1 EPCAM EPHX1 EPRS1 EPS8 EPS8L2 ERBB2 ERBB3 ERC1 ERCC5 ERGIC1 ERO1A ERP29 ERP44 ERRFI1 ESF1 ESYT1 ESYT2 ETNK1 ETS2 EVL EWSR1 EZR F11R F2RL1 FAF2 FAM110C FAM120B FAM13A FAM174A FAM20C FAM234A FAM3C FAM53C FAR1 FARP1 FASTKD2 FAT1 FAU FBXO21 FBXW4 FCGRT FGD4 FGFR4 FKBP10 FKBP5 FKBP9 FLNA FLNB FNBP1L FNBP4 FNDC3B FNIP1 FOLR1 FOS FOSB FOSL2 FOXJ3 FRMD4B FRYL FSTL1 FSTL3 FTH1 FTL FUCA1 FUCA2 FUS FXYD2 FZD1 FZD4 FZD5 GAA GABARAP GADD45B GAL3ST1 GALNT1 GALNT14 GANAB GAPDH GCC2 GCNT2 GDF15 GET1 GIGYF1 GINM1 GLB1L GLG1 GLIS3 GLUL GM2A GNAI3 GNS GOLGA2 GOLGA4 GOLGA8A GOLGA8B GOLGB1 GOLIM4 GOLM1 GOLM2 GPAA1 GPATCH8 GPC4 GPR155 GPRC5C GPX4 GRAMD4 GRN GSN GSTA1 GSTA2 GTF2I GUK1 H6PD HABP2 HACD3 HACL2 HAVCR1 HDAC8 HECTD1 HELZ HERC2 HERPUD1 HES1 HES4 HEXA HEXB HGSNAT HHLA2 HIF1A HILPDA HINT1 HIP1R HIPK2 HK2 HKDC1 HLA-A HLA-B HLA-C HLA-DMA HLA-DPA1 HLA-DQA1 HLA-DQB1 HLA-DRA HLA-DRB1 HLA-E HLA-F HLA-G HM13 HNRNPA2B1 HNRNPH1 HNRNPM HNRNPU HOOK1 HOOK3 HP1BP3 HPCAL1 HPN HPS3 HSD17B12 HSD17B7 HSD3B7 HSF4 HSP90AA1 HSP90B1 HSPA1A HSPA1B HSPA5 HSPB8 HSPE1 HTRA1 HUWE1 HYOU1 ICAM1 IDS IER2 IER3 IFI27 IFI44L IFI6 IFITM1 IFITM3 IFNAR1 IFNGR1 IFRD1 IGF1R IGF2R IGFBP3 IGFBP4 IGFBP5 IGFBP6 IGFBP7 IGSF8 IKBIP IL10RB IL13RA1 IL32 IL6R IL6ST INF2 INSR INTS3 INTS6 INTU IQGAP1 IRF2BP2 IRF8 ITFG1 ITGA1 ITGA2 ITGA3 ITGAV ITGB1 ITGB8 ITM2B ITPR3 ITPRID2 JAG1 JAK1 JMJD1C JUN JUNB JUND JUP KANK1 KANSL1 KANSL1L KAT6A KAT6B KCNJ15 KCNJ16 KCTD3 KDELR1 KDELR2 KDM3A KDM5B KDM5C KDSR KIAA0232 KIAA0319L KIDINS220 KIF12 KIF1B KIF5B KIFC3 KLF10 KLF4 KLF6 KLF7 KLF9 KMT2A KMT2C KMT2E KMT5B KRABD3 KRTCAP2 KTN1 LAMA4 LAMA5 LAMB2 LAMC1 LAMP1 LAMP2 LAPTM4A LAPTM4B LATS2 LBR LDHB LEFTY1 LENG8 LEPROT LEPROTL1 LGALS2 LGALS3BP LGI4 LGMN LGR4 LIFR LIMA1 LIMCH1 LMAN1 LMAN2 LMBRD1 LMF2 LMO7 LNPEP LNPK LONP2 LOX LOXL2 LPCAT1 LPCAT3 LPGAT1 LPIN3 LPP LRBA LRP1 LRP10 LRP2 LRP5 LRPAP1 LRRC41 LRRFIP1 LRRK2 LSR LTBP3 LTBR LTF LUC7L3 LY6E MACC1 MACF1 MACO1 MAGED1 MAGED2 MAGT1 MALL MAML2 MAN1A1 MAN1B1 MAP4K4 MAP7 MAP7D2 MAPK10 MARCHF6 MARCKS MAST4 MATCAP1 MBD5 MBNL1 MBTPS1 MCFD2 MCL1 MDK MDM4 MECP2 MED13L MESD MET METTL15 MFSD1 MFSD12 MGAM MGAT1 MGRN1 MGST1 MGST3 MIA2 MIA3 MICAL3 MIDN MIF MIGA1 MINPP1 MLEC MLH3 MME MMP14 MMP7 MON2 MORF4L2 MPHOSPH8 MPZL1 MPZL2 MRI1 MSI2 MSN MT-ATP6 MT-ATP8 MT-CO1 MT-CO2 MT-CO3 MT-CYB MT-ND1 MT-ND2 MT-ND3 MT-ND4 MT-ND4L MT-ND5 MT-ND6 MT1A MT1E MT1M MT2A MTDH MTMR11 MTR MTSS1 MUC1 MVP MXRA7 MYADM MYC MYCBP2 MYDGF MYEF2 MYH9 MYL6 MYO15B MYO9A MYOCOS MYOF N4BP2L2 NACA NAP1L4 NAPSA NAT14 NBL1 NCEH1 NCKAP1 NCOR1 NCOR2 NDFIP1 NDRG1 NDUFA2 NDUFB1 NDUFB2 NDUFB4 NDUFC1 NDUFC2 NDUFS5 NECTIN2 NECTIN3 NEDD9 NEIL1 NEMF NET1 NEU1 NEURL1B NF1 NFAT5 NFE2L1 NFIA NFIB NFIC NFKBIZ NHLRC3 NHS NIPBL NKTR NLGN1 NME2 NME3 NME7 NNT NOC2L NOP56 NOTCH2 NOVA1 NPEPPS NPHP3 NPIPB5 NPM1 NPTN NR2F1 NRCAM NRDC NRIP1 NRP1 NSD1 NSD3 NTM NTN4 NUCB1 NUCB2 NUCLEOLIN NUDCD3 NUDT4 NUDT9 NUMA1 NUP155 OAZ1 OBSL1 OCIAD1 OFD1 OGA OGT OS9 OSBPL11 OSMR OST4 OXR1 P3H2 P4HA1 P4HA2 P4HB P4HTM PAM PAN3 PARD3 PARP10 PARP14 PARP4 PATJ PAWR PAX2 PAX8 PAXBP1 PBXIP1 PCF11 PCM1 PCMTD1 PCNX4 PCSK1N PCSK6 PCYOX1 PDE10A PDGFA PDIA3 PDIA4 PDIA5 PDIA6 PDK1 PDK4 PDPK1 PDZD8 PEBP1 PEMT PER1 PER2 PER3 PERP PFDN5 PFKFB3 PFKL PFKP PGGHG PGPEP1 PGRMC1 PGRMC2 PHF3 PHF6 PHKA2 PHLDB2 PHYKPL PIAS2 PICALM PIGR PIGT PILRB PITRM1 PJA2 PKD2 PKHD1 PKN2 PKP4 PLAAT3 PLAGL1 PLCB1 PLCG2 PLD3 PLEC PLEKHA1 PLEKHA5 PLEKHH2 PLIN2 PLOD1 PLOD2 PLOD3 PLP2 PLPP3 PLSCR1 PLXDC2 PLXNA3 PLXNB2 PMEPA1 PMP22 PNCK PNISR PNN PNPLA2 POGZ POLR2J3 POLR2L POMGNT1 PON2 POR POU3F3 POU5F1 PPDPF PPFIBP1 PPIA PPIB PPIC PPIG PPIP5K2 PPP1R10 PPP1R15A PPP1R15B PPP1R3C PPP2R3A PPP4R3A PPT1 PRCP PRDX4 PRDX5 PRELID1 PREPL PREX2 PRIMA1 PRKAG2 PRKCSH PROM1 PROS1 PRPF38B PRRC2B PRRC2C PRRG4 PRSS8 PRUNE2 PSAP PSIP1 PTAR1 PTCD3 PTGS1 PTN PTPA PTPN13 PTPN14 PTPRA PTPRD PTPRF PTPRK PTPRM PTTG1IP PUM1 PURA PURB PWWP3A PXN QSOX1 RAB11FIP1 RAB3GAP2 RAB3IP RABAC1 RACK1 RAD50 RARRES2 RASD1 RASGRP1 RASSF4 RASSF7 RB1 RBBP6 RBBP8 RBL2 RBM25 RBM26 RBM39 RBM6 RBP5 RCN1 RCN2 RDH11 RDH13 REEP5 REG1A RER1 RERE RETREG1 RETREG2 RETREG3 RHEX RHOB RICTOR RIF1 RIN2 RIOK3 RLF RNASE4 RNASET2 RND3 RNF115 RNF128 RNF13 RNF145 RNF149 RNF19A RNF213 RNMT RNPC3 ROCK2 ROMO1 RORA RPL10 RPL10A RPL11 RPL12 RPL13 RPL13A RPL14 RPL15 RPL17 RPL18 RPL18A RPL19 RPL21 RPL22 RPL23 RPL23A RPL24 RPL26 RPL27 RPL27A RPL28 RPL29 RPL3 RPL30 RPL31 RPL32 RPL34 RPL35 RPL35A RPL36 RPL36A RPL36AL RPL37 RPL37A RPL38 RPL39 RPL41 RPL5 RPL6 RPL7 RPL7A RPL8 RPL9 RPLP0 RPLP1 RPLP2 RPN1 RPN2 RPS10 RPS11 RPS12 RPS13 RPS14 RPS15 RPS15A RPS16 RPS17 RPS18 RPS19 RPS2 RPS20 RPS21 RPS23 RPS24 RPS25 RPS26 RPS27 RPS27A RPS27L RPS28 RPS29 RPS3 RPS3A RPS4X RPS4Y1 RPS5 RPS6 RPS7 RPS8 RPS9 RPSA RRAD RRBP1 RREB1 RSF1 RSRC2 RSRP1 RTN3 RTN4 RUFY3 RUNX1 S100A6 SAFB2 SAR1A SAR1B SARAF SBSPON SCAF11 SCAMP2 SCAMP4 SCARB1 SCARB2 SCD SCD5 SCG5 SCML1 SCN9A SCPEP1 SDC1 SDC2 SDC4 SDF2 SDF4 SEC31A SEC61A1 SEC61G SEC62 SEL1L SEL1L3 SELENOF SELENOM SELENOP SELENOS SEMA4B SEMA4D SEMA5B SEMA6A SENP6 SERF2 SERINC1 SERINC3 SERPINE1 SERPINE2 SERPINF2 SERPING1 SERPINH1 SERTAD1 SEZ6L2 SF1 SF3B1 SFPQ SFT2D2 SGCB SGCE SGK1 SGPP2 SH3BP2 SHROOM3 SIAE SIK2 SIL1 SIRPA SKIC3 SLC12A7 SLC15A4 SLC16A1 SLC16A12 SLC16A3 SLC16A4 SLC17A4 SLC1A1 SLC22A17 SLC22A2 SLC22A5 SLC25A6 SLC27A2 SLC2A1 SLC2A3 SLC2A5 SLC30A7 SLC33A1 SLC34A2 SLC35A3 SLC35E1 SLC35F5 SLC37A4 SLC38A1 SLC38A10 SLC38A2 SLC39A1 SLC39A10 SLC39A14 SLC39A6 SLC3A1 SLC3A2 SLC43A2 SLC47A1 SLC4A4 SLC5A12 SLC5A3 SLC5A8 SLC60A2 SLC67A1 SLC6A12 SLC6A3 SLC6A8 SLC71A1 SLC75A1 SLFN13 SLIRP SLITRK4 SLK SMARCA1 SMARCA5 SMC1A SMC5 SMG1 SMPDL3A SNCG SNRNP200 SNRNP70 SOCS3 SOD3 SON SORBS1 SORBS2 SORL1 SORT1 SOX4 SOX9 SPAG17 SPARC SPCS3 SPEN SPG7 SPIDR SPINK13 SPINT1 SPINT2 SPNS1 SPON2 SPP1 SPPL2A SPTAN1 SPTBN1 SPTLC1 SPTLC2 SREBF1 SREK1 SRGAP2 SRP14 SRPRA SRRM2 SRSF1 SRSF11 SRSF4 SRSF6 SSBP2 SSPN SSR1 SSR4 STAG1 STAT2 STAT3 STAT6 STC1 STC2 STEAP2 STING1 STOM STT3A STX16 SUMF2 SUMO2 SUN1 SUPT20H SUPT5H SUPT6H SURF4 SUSD6 SYNE1 SYNE2 SYNGR2 SYNPO SYPL1 SYTL2 TAGLN2 TANC2 TAP1 TAPBP TASOR2 TBC1D14 TBC1D16 TBC1D8B TBCA TCERG1 TCN2 TCTN3 TEAD1 TECR TENM1 TES TEX264 TFPI TFPI2 TFRC TGFA TGFB1 TGFBI TGM2 TGOLN2 THBS1 THOC2 TIMP1 TIMP3 TINAG TIPARP TJP1 TJP2 TLR3 TM2D1 TM2D3 TM4SF5 TM7SF3 TM9SF1 TM9SF2 TM9SF3 TM9SF4 TMA7 TMBIM4 TMBIM6 TMC4 TMCO1 TMED1 TMED10 TMED2 TMED4 TMED5 TMED7 TMED9 TMEM106B TMEM109 TMEM120A TMEM123 TMEM127 TMEM140 TMEM165 TMEM176A TMEM176B TMEM185A TMEM205 TMEM245 TMEM259 TMEM33 TMEM35B TMEM37 TMEM38B TMEM41B TMEM43 TMEM50A TMEM59 TMEM63A TMEM63B TMEM87A TMEM9 TMEM98 TMF1 TMT1A TMTC3 TMX4 TNFAIP6 TNFRSF10B TNFRSF10D TNFRSF11B TNFRSF12A TNFRSF14 TNFRSF1A TNFRSF21 TNFSF10 TNFSF9 TNKS2 TNRC6A TNRC6B TNS1 TNS3 TOB1 TOMM7 TP53BP1 TP53I13 TPI1 TPP1 TPR TPRN TPT1 TRA2A TRA2B TRABD2B TRAM1 TRHDE TRIM13 TRIM38 TRIM44 TRIM56 TRIP11 TRPM7 TSC22D1 TSC22D2 TSC22D3 TSPAN1 TSPAN12 TSPAN14 TSPAN3 TSPAN31 TSPAN4 TSPAN6 TSPAN9 TSPYL2 TSSC4 TTC14 TTC17 TTC3 TTYH3 TUG1 TXN TXNDC12 TXNDC15 TXNDC5 TXNIP U2SURP UACA UBA1 UBA52 UBB UBC UBE2Z UBE4A UBL5 UBR3 UBXN4 UFL1 UGCG UGT2A3 UGT3A1 ULK1 UNC5CL UNC93B1 UQCR10 UQCR11 UQCRB UQCRQ USP16 USP22 USP25 USP34 USP9X USP9Y UTY VASN VCAM1 VCAN VDAC1 VEGFA VEZF1 VIRMA VKORC1 VLDLR VMP1 VPS13A VPS13B VPS13C VWA1 VWCE WAPL WDFY3 WDR11 WDR13 WDR91 WEE1 WFDC2 WLS WSB1 WWC2 WWC3 XBP1 XIAP XPO1 YBX1 YBX3 YEATS2 YIPF3 YIPF6 YTHDC1 ZBED1 ZBTB10 ZBTB16 ZBTB20 ZBTB38 ZC3H7A ZDHHC17 ZDHHC9 ZEB2 ZFAND5 ZFC3H1 ZFP36 ZFP36L1 ZFTRAF1 ZMAT1 ZMIZ2 ZMPSTE24 ZMYM2 ZMYM5 ZMYND8 ZNF106 ZNF141 ZNF189 ZNF207 ZNF248 ZNF292 ZNF326 ZNF37A ZNF395 ZNF451 ZNF462 ZNF518A ZNF608 ZNF611 ZNF638 ZNF708 ZNF721 ZNF791 ZNF888 ZRANB2
